Paper: PMC3615160
Source: Rummagene, which extracts columns of genes from supplementary tables. Genes are given as human symbols even where the study used another organism, and not in the table's order.

Column: aging-04-932.nxml--Cytokine
Caption: Proinflammatory cytokines including IL**1**  Detection of cytokine mRNA expression in parental and bystander senescent cellsIFNGIL1AIL1BIL6IL8TNF
Genes (6): CXCL8, IFNG, IL1A, IL1B, IL6, TNF
